Paper: PMC11705768
Gene lists read by software from the paper's tables and supplementary files (Rummagene). Names were converted to human gene symbols, whatever the organism studied; row order is not kept.

Column: mmc2.xlsx-car54_xyz-Unnamed_0; mmc2.xlsx-car54_xyz-gene; mmc2.xlsx-car54_xy-Unnamed_0; mmc2.xlsx-car54_xy-gene; mmc2.xlsx-car54_yz-Unnamed_0; and 3 more
Genes (54): AFP, ALPP, AXL, BSG, CD19, CD22, CD274, CD276, CD33, CD34, CD38, CD4, CD5, CD7, CD80, CD86, CEACAM5, CLDN18, CLEC12A, EGFR, EPCAM, ERBB2, ERBB3, ERBB4, FAP, FOLH1, IL1RAP, IL3RA, KDR, KIT, L1CAM, MAGEA1, MAGEA4, MET, MME, MS4A1, MSLN, MUC1, MUC16, NCAM1, PDLIM7, PMEL, PROM1, PSCA, SDC1, SLAMF7, SLC19A1, TM4SF1, TNFRSF10B, TNFRSF13B, TNFRSF8, ULBP1, ULBP2, ULBP3

Column: mmc7.pdf-12-Unnamed_1
Genes (7): ALPP, CD19, CLDN18, MAGEA4, MS4A1, MUC16, ULBP2

Column: mmc7.pdf-12-ERBB4
Genes (9): AXL, CD22, CD4, EGFR, L1CAM, MET, NCAM1, PDLIM7, SDC1

Column: mmc7.pdf-13-SLAMF7
Genes (16): BSG, CD276, CD34, CD38, CD7, CD86, EPCAM, ERBB2, FAP, FOLH1, KDR, KIT, MUC1, PROM1, SLC19A1, TM4SF1
